Paper: PMC8844187 (part 4 of 5)
Source: Rummagene, which extracts columns of genes from supplementary tables. Genes are given as human symbols even where the study used another organism, and not in the table's order.

Column: Table_1.xlsx-前列腺癌-Tag
Caption: The original contributions presented in the study are included in the article/ **Supplementary Material**  Click here for additional data file
Genes (2254): PIP5KL1, APOBEC3D, KCNS1, ARMH4, MYBL2, MYL3, NKAIN1, GLDC, TRIB1, MYOZ2, DCAF12L1, NKX3-1, TSPAN1, SMTNL2, DRC11, CBS, MSI1, NUDT10, GPRASP1, VWCE, GLT1D1, CD300LG, LAYN, GJA1, GSTA1, SLC16A7, ANKRD2, TGFB3, MYH3, PCDH10, CCND2, TP53AIP1, HFE, SCUBE3, CRIP3, AMT, ADRB1, GPM6B, DEFB1, TMEM213, FOXS1, CAMK1D, SAMD5, NPW, PLA2G3, COLEC12, ASIC3, NHSL2, PODXL2, ZGLP1, KCNS2, FOXI1, MCM10, CTNND2, LRRC7, TGM3, FGFBP1, CAV2, CRTAC1, CPNE5, DZIP1, MAP1A, CCDC178, UCHL1, PTPRQ, C22orf23, KIRREL1, PPP1R12B, ATOH8, C1orf116, MRAP2, CREB3L4, ZBTB7C, ANO5, RNF180, HECW1, ABCC8, PLA2G2A, SCRN1, PDK4, F7, ABCC4, ZSCAN20, ITGA2, ZEB1, PHLDA1, NIPAL4, XG, ASF1B, CNTFR, AMH, PKIB, SMPDL3B, GPR15LG, TSPAN19, FFAR2, CDC20, CAV1, PNPLA7, PRAC2, HBA1, FILIP1L, HIPK3, ITGB4, SAPCD1, TRAF4, NAV3, ADGRG2, ATP12A, JAKMIP2, HAPLN1, SLC9A4, HAPLN4, MS4A8, CXCL10, EPHA10, ANGPTL3, ATP1B1, SYNPO2, DNAJB5, KCNB1, PAK5, S100A6, EYA1, DCN, ZSCAN4, CBX2, IGF2, CYTL1, TNFRSF10D, PDE3B, ALDH1L2, EME2, PCDHA1, AOX1, ID1, INSYN1, SLC28A3, AK5, TBX10, SPC24, NUDT8, SLC23A3, CIDEC, KLHL14, MTMR11, EN2, POPDC3, IQGAP3, SRMS, CYP3A7, APOC1, CTHRC1, MYOM1, SPC25, TG, PRELID2, INSC, DIXDC1, ACE2, ADAMTS15, CHST2, SKA1, ANKRD45, NT5E, FILIP1, CHST3, NRG2, KLHL35, CPXM1, MMRN1, CNN1, ROPN1B, NGFR, APOBEC3F, CEACAM6, DOCK3, CPAMD8, KIRREL3, MCOLN2, LARGE1, WNT3A, H2AC25, STEAP1, ACTG2, RND2, SYNM, SLC24A3, LYPD6B, DMKN, ANGPTL4, DCAF12L2, FAM222A, CAMK1G, ZFR2, HPSE2, NKX2-1, RBPMS, TMEM145, GRIA3, DDR2, PRSS16, CDC45, TNFRSF10C, KCNK12, KIF20A, GMDS, CEND1, ROBO2, RXRG, CPLX1, KRT14, PIP, CPB1, KIAA0408, RASAL1, PTGDS, ENTPD3, NTN4, DLK2, ISL2, SLFN13, SCGB2A1, GJD3, FBXO27, CDK18, KRT15, PHGR1, LRP4, UGT3A1, AMPH, GAL, POPDC1, FAT2, GATA3, AGR3, IP6K3, MET, PRSS1, FCRLB, SPTBN2, EGFL6, CCK, MAB21L1, CLXN, TSLP, PPP2R2B, SLC2A4, FZD7, ACTC1, GJB5, LCN15, PCARE, HAPLN2, SLC10A5, EVPLL, B4GALNT4, DISP3, SLC43A1, SCNN1G, KCNH3, ELL3, PDILT, EDDM3B, GPR37, EPHA5, PPP1R14B, WDR72, NAV2, PRODH, RARB, SLC7A11, RSPO2, ODAM, MYORG, PLEKHG3, PGF, ASS1, E2F2, CRYBG2, SMR3B, CLIP3, SERPINB5, TRIM9, KRT17, CIBAR1, TINAGL1, COL2A1, CCKBR, AHNAK2, TAGLN, PNMA8A, CLDN16, THBS4, LTF, PITPNM3, ATP6V1B1, CCDC158, CHI3L1, UBE2QL1, MASP1, POU3F3, FOXQ1, PALM3, CDH16, EPB41L3, PCP4, WIF1, SLC26A6, EFNB1, CCDC83, PRKG2, SOX15, STXBP5L, ACER1, TRPM2, SLITRK6, ACTA2, NEFH, PLBD1, LRRC3B, PIK3R1, DBNDD2, CELSR3, TRPM8, OR51E2, CCL21, HOXB3, DNAAF3, PTGS2, BAIAP2L2, PABPC4L, TTC28, HS3ST5, TAF7L, ADAMTS5, TCF7L1, SLC10A4, NCAPH, SLC46A2, KCNG3, KRT2, ZNF483, FUT2, GAD1, WFDC12, CCNB2, KCNQ4, SNPH, CDC25C, TTR, BCAN, FRMD6, NEFL, GBP6, IVL, ABCC3, C1QL1, CCDC8, SPMIP8, GRIN3A, SCNN1A, HES4, GNG11, RASSF5, JPH2, GSTP1, ARMCX1, POU2F2, ARHGDIG, CAV3, APOBEC3C, DUSP4, CDH23, SIX2, DEFB132, CFAP221, TMEM47, CHRNA7, CD36, TLCD1, TPX2, CDC42EP3, ZNF750, ZNF676, TRPM4, SLC40A1, FBXL2, OTX1, NRK, VSIG2, ARHGAP22, GFRA1, SSTR2, S100A16, KCNK10, OLFM4, RRM2, TROAP, FAT4, POF1B, LIMS2, HOXC5, ANO1, FERMT2, H2AC8, HHATL, CCDC181, MYOCD, GCNT1, LENG9, ATF3, SIM2, IRX4, IRAG2, ITGB3, NPR2, NAT2, PAQR8, PEG3, CPNE7, MTMR8, SLC35F4, MATK, NEIL3, LMX1B, CYP19A1, YPEL1, SNX7, PALLD, ERN2, PRICKLE2, CDCA5, SCN4A, SRPX, PRDM12, FOLH1, LIMS3, SLITRK2, SRD5A2, GPRIN1, CFAP65, POU2F3, INSYN2B, ARSJ, MPP2, CYP2W1, ADRA2B, RARRES1, SERPINB11, HSD17B13, CACNA2D3, CAPG, KIF5A, OR7C1, CLIC6, SMTN, GDF15, RBMS3, VGLL1, SLC18A2, P2RX2, HOXB8, SLC8A1, SGO1, QPRT, STUM, XK, ZNF208, AFAP1L2, HAS2, CYP4F22, ITGA1, TMEM35A, GGT6, TM4SF19, KIF14, ERG, DNASE1L3, ABCC6, CCL18, HSD17B3, TSPAN18, CHRNA2, RIMKLA, LY6K, P2RX1, KCNF1, ANXA8, SLC51A, CASQ1, CASQ2, LY6G6D, FGF10, MAGEE2, FAM167A, SPRR3, HPD, TRPC4, DST, PCLAF, DNAJC15, GCNT3, AURKB, RBFOX3, DNASE1L2, ARL4D, KIF25, APLN, TRPM3, KCNU1, RBP4, GNG13, THRSP, SH3RF1, CLDN11, SLC19A1, FAXDC2, RGS22, PRRG4, FOXF1, CRHBP, SFRP4, ETV5, NTN1, TTBK1, MYOF, MYH11, TNN, MYOT, PCSK2, MCC, KBTBD12, STX19, FLNA, CELF5, SCUBE1, IGFN1, LCN2, TACC1, IL1R2, FABP3, FOXI2, PRPH, PIMREG, TMEM100, SOX14, COL23A1, ZNF727, TPRN, PCDH7, DDO, ITGB6, SYCE1L, EDIL3, ALDH3B2, ZNF883, CXCR2, PRG4, LHFPL4, EHD2, MMP16, EPHA2, PCDHGA9, H1-4, CIART, PATE3, RAP1GAP, HLF, CSF3, DCC, MYH2, KCNE5, ZNF488, SEMA3A, LRRN3, GNAO1, PLS3, BMERB1, UBE2C, COL4A6, HHIPL2, NEXN, SSTR1, WNT2, SLC2A5, PAPPA2, NTF3, GLIS1, PTP4A3, OGN, TMEM37, SDS, L3MBTL4, SLC25A22, DUSP2, ITGB8, CDH17, TSHZ3, ADAMTSL3, HOXC6, CGB7, DENND2B, PCDHGA10, ACP7, PRAC1, CPED1, HTR1E, HS3ST3A1, ID3, WFDC2, ZBTB20, B3GALT2, SCGB3A1, LEFTY1, PRKG1, HOXD12, VAX2, ANO6, TRPV3, CYSLTR2, CHRNA4, CSPG5, PITX2, GPR75, SBK1, SEMA3E, KY, NPPC, PALM2AKAP2, MROH7, TP53INP1, KRT5, H3C4, CLSTN2, C10orf95, CFD, TEAD1, IL33, ARHGAP20, FHL5, HCN4, FRRS1L, APCDD1L, SLC6A2, GABRD, APOBEC3G, CRABP1, CPLX3, KLHL13, CHIT1, PLEKHN1, SERP2, PLA2G4D, LMO3, ZNF804A, RPL36A, CST2, ENTPD5, CTTNBP2, JPH4, LGALS3BP, EZH2, CCNI2, NICOL1, ARHGEF38, CSRNP3, KCNH1, CYP24A1, RTN4RL2, ETNK2, TFF3, FREM2, SNAP25, CST4, CD207, SACK1B, SPMIP4, C19orf18, FGF7, SERPINA11, CSPG4, GCNT4, ATOH1, ASPH, DCST2, TWIST1, FASN, DLK1, AKR1C2, GAL3ST3, ADAM21, PCDH11Y, IRAG1, P2RY2, NKX6-1, UHRF1, ZNF695, INPP5D, GLIS3, PTCHD1, PRDM8, KCNH4, NLRP8, NID1, HOXC4, PDE2A, STON1-GTF2A1L, PLK1, ACSM1, CYP4F3, C2CD4C, SULT2A1, ZNHIT2, LINGO3, FBXO17, FGF2, H4C5, CARTPT, IFI27L2, UNC5B, CHRM2, P2RY11, EPCAM, SLC15A1, BDKRB2, SERPINF1, TMEM52, CDKN2A, PMP2, TPRG1, CA2, SYT10, NR4A3, AGMAT, DRD2, SERPINA5, STAC2, SV2A, AKAP19, LY75, PAQR5, HAND2, DNAH5, UGT2B7, OR52R1, ABCG2, PEAK1, GSTM5, CAVIN2, RAG1, CCDC89, HBB, PREX2, SVIL, PKHD1L1, CLMP, ZNF423, ASPHD1, ISYNA1, EDAR, TRIP6, ADCY8, ZNF154, GPR149, FST, NAALADL1, SAPCD2, SEMA5A, ABO, RCAN2, PLAAT5, ANO7, CYSRT1, SCARA5, GDF1, ACSBG1, LRGUK, SCARA3, APBA2, HOXB2, ATP1A2, MB, CEP85L, P2RX7, DKK1, SHISAL1, PPP1R1A, BEX1, TPM2, CENPU, ZDHHC11, FAT3, MATN4, BIRC5, LIPE, ACSL4, KCNJ8, GSTM1, P3H3, MKI67, MESP1, PLAC9, RAPGEFL1, LPP, SPTLC3, CRYBA2, ACTA1, OR7A5, GDF7, SLC4A11, FHOD3, NUF2, GPRC5B, DNAH8, GSC, CBLC, FLRT2, TRIM49D2, KCNJ15, PRDM5, CDHR1, DAB1, GALNT13, EFHD1, PGCKA1, UBXN10, TGFB1I1, FOXA2, FAM107A, CACNA2D1, TNNT3, CAVIN1, TTLL6, SLPI, COX7A1, SMOC1, BICDL1, ZDHHC15, HEPH, CXCL6, CCDC3, WDR62, PIPOX, KLK3, SAMD12, FLRT3, FERMT1, KLB, PTGS1, KLHL4, ANP32E, NPFFR2, PCDH18, MYBPC1, ACSF2, LDAH, ABCG4, IL1RN, DEPDC7, GPR62, CENPF, NACC2, TMEFF2, A1BG, EDNRB, GALR1, KRT19, KIFC1, HR, AQP4, ELAVL3, PLD5, KLHL30, PPTC7, DUOX2, RUNX1T1, PTGES, BARX1, SLC47A1, UCN, NUP210, ANKRD34B, KCNAB1, DNASE1, AKR1B1, INSRR, PMP22, SLC45A2, LINGO2, PPP1R14C, CCNJL, TSACC, BNC2, STRC, NOG, ANGPTL1, CIMAP1D, MAMSTR, CCDC60, TARP, SPON2, PBX1, HPX, ROBO1, TMEM229A, KLHL17, CAPN6, DTNA, MARVELD1, TCEAL2, ADGRG6, PLN, WIPF3, NELL2, S100A2, ATG9B, HOXB13, TRIM6, CA11, KRT16, FGFRL1, LIPG, CDH8, FLNC, PABPC1L2A, RGN, CNTNAP4, CXCL1, GATM, LRRK2, IL11, PDE1C, FAM178B, TRH, HS3ST6, PDZRN4, KRT6A, POLN, NHS, H4C8, PDE5A, NACAD, FHL1, SPON1, VGF, FADS1, TP63, GTSE1, GDPD1, WNT10A, ADAM22, SPATA18, SVOPL, FAP, SPMIP5, LGR5, HAO1, FRMD7, SLC7A14, SPDYA, MYRIP, TMT1A, CDCA3, PNMT, GPC2, ZCCHC12, S100A14, ALDH1A3, ADAM28, KLK15, SCN7A, RUMY2, HJURP, SOX2, NMUR1, C16orf89, PPARGC1A, ENPP6, CLU, CFAP300, SLC45A3, B3GNT6, COL9A2, ASB2, DEPDC1B, SERINC4, PPP1R3C, LRRC17, CFH, SLC25A27, SOX10, KATNAL1, PRDM16, LSAMP, TNS4, ANXA6, FAM221A, P2RX6, CLIP4, KIF2C, VWA5A, PAPPA, RNASE7, TRPC6, FBXL22, S1PR5, MOV10L1, CAPNS2, FOXM1, RASGRF1, OLFML2A, SLCO3A1, NTRK2, HOXB6, AQP10, UGT2B4, UGT1A3, TRIM58, PAQR7, ATP8A2, HUNK, MR1, CHDH, STOX2, RHPN1, TOX3, KRT7, CPA6, CARMIL2, TOP2A, SORBS1, SV2B, SLC39A2, FOXN4, GPR39, ITPRIPL1, PTGER3, MPO, SLC2A9, TIMP3, ADORA2B, WFDC5, PLD1, KCNMB1, C14orf132, TMSB15A, CPT1B, RPE65, ADGRD1, TENM2, PHYHIPL, TMEM154, CYP4F12, MAP3K20, SLC24A4, TMEM132A, BCL2, ANXA8L1, POU2AF1, DAPP1, LCA5, FOSB, ZNF30, CLDN19, PCDH11X, CENPN, VIT, SULT4A1, FCGR3B, CHTF18, IRAK3, ZNF536, SPEG, WFDC1, CYP27A1, CERK, TPM1, ID4, PLEKHA2, GNAZ, CCDC40, PRKCA, KLK2, HSPA4L, PCDHAC2, CNTNAP2, ST6GAL2, PABPC1L2B, PCSK6, CDH22, ISX, CLMB, NKX2-3, KLF8, PNCK, PCDH20, CCDC78, UPK1B, STIL, PLLP, SLC12A8, CYP26B1, ATP1A4, NPAS4, FOXA1, SLFN12, BMP5, SLITRK3, FOXL2, EFNA5, PCDHB9, FABP5, ARMC3, ETS2, B3GNT8, UNC5A, APOC2, H3C10, PDLIM1, SLC6A11, VCL, MGAM, LAMA3, SLCO1B3-SLCO1B7, BDNF, COL9A1, RASL12, ARSF, CNTN2, ASPN, LAMB3, EXO1, C14orf180, IGSF1, RND3, GPLD1, MAML2, PCSK9, HOXD13, DOK4, CELSR2, EFS, MYO3A, TRPM5, ADH1B, TES, GALNT5, ALDH2, TGFBR3, ZMYND10, MCAM, LOC391322, ITIH5, SCN2B, QRICH2, CCBE1, EPHB1, DNAJB4, NEURL1B, ATP6V0D2, GCOM1, CLCA2, HPCAL4, CAMKK2, SPINK5, PLCL1, DES, FHIT, VSTM4, TNMD, SLC5A8, ST6GALNAC2, MAT1A, TFCP2L1, ADRB3, FXYD1, CCDC169, F12, ZNF486, CDH2, SLC16A12, SRRM4, PDLIM7, ZNF157, SOWAHA, GNAL, WWTR1, NCS1, MACC1, NEGR1, MRGPRF, GPX7, TLR2, LRRTM1, XKR4, ELFN2, PLIN4, PGM5, FOXP2, ABCC9, SCNN1D, TMEM132C, NEK5, PNMA1, HTR2A, SLC16A5, GSDMA, RBP1, ITPRID1, CAMK2N2, SERPINF2, NALF1, CDKL5, LRP1B, DKK3, ITLN1, SCN11A, MIOX, ZFP57, ITGA5, INSYN2A, FZD8, MSRB3, NETO2, PDIA2, FXYD6, ROR1, DUSP15, PI16, ELOVL2, MUC15, CYP27C1, NEURL3, ZNF257, RGS11, CRYAB, CHGB, TSPAN2, GJB1, ADCYAP1R1, ADGRA2, NKAPL, DSG3, TMLHE, PADI3, ADPRHL1, KANK2, KCNA2, CALD1, NTF4, CDKL2, PAQR6, FMO2, GRXCR1, ARHGEF19, CYP3A5, LPA, BCL11A, BNIPL, NCAM1, THSD7B, PLA2G7, ASTN1, FOSL1, TUBB2A, CERS3, FAM124A, ROCK2, GPR173, HAAO, LPAR1, HACD1, ALB, NDRG4, RAD54L, ASXL3, ULBP1, APOB, DIAPH3, PAEP, CENPM, ENTREP2, GPR161, EPHX3, GPM6A, SCHIP1, SMPX, GPX8, GPR37L1, SLCO4C1, HSPB6, GABRQ, FRMD3, DAPL1, BUB1B, ZNF98, NLGN3, CALML3, CDKN3, KCNJ13, DNER, KCNJ3, HOGA1, DLX3, NDRG2, PRDM11, WNT6, FAM90A1, FEV, DUOXA2, KRT24, LDB3, ELAPOR1, PPM1E, TRAF3IP2, SLC13A2, NCMAP, BMP7, RPRML, LHX6, HSF4, MOB3B, FGFR2, RPGRIP1, HOXB5, NRXN1, NR3C1, ATRNL1, KCNH2, GRAMD1B, RNF112, PIP5K1B, LRAT, PRICKLE1, CLCNKB, SEC23A, HES6, EPOP, WDR97, NRP2, ASB12, NLRP12, SLC25A45, GOLM1, FOLR1, TRIM22, ECRG4, KCNIP3, CAND2, KIF4A, SGCE, KLHL33, PPP1R1C, CDCA8, MGAT5B, TTC22, PROM1, PABPC1L, GPR160, PCDHB2, OXER1, SAMD10, C5orf34, TAFA1, CFL2, PATE4, FHL2, METTL21C, PLAG1, TMEM158, STARD4, EPHA8, HCAR2, TMC5, SGK1, NRXN3, CKM, CACNA1D, CDC14C, EMX2, SLIT1, AQP2, KIFC2, YBX2, SALL1, LONRF3, H3C14, POPDC2, CDIN1, FUT3, FBXL8, CLDN3, KCNMA1, TMEM200C, CAP2, CELF2, PAGE4, CSRP1, NTRK1, ME1, PYCR1, PKMYT1, CD177, HCN2, OR2B6, STARD8, CYP4F2, SLC27A2, CCNA2, TNS1, CITED1, QSOX1, THSD4, TGM1, EVX1, SACK1C, ITGA9, ITGA8, PRSS35, SLC25A10, BRSK2, KCNC2, ST6GALNAC4, MYL9, CAPN8, DSG4, DSC3, STK32A, CXCL11, MMP26, TSPAN7, GSTA2, TTC36, DUOX1, F10, LRFN5, LYVE1, SLC38A4, CLEC18A, FABP4, SRARP, KLK12, MAPK8IP2, P2RY12, TMEM253, CAMK4, CHRDL1, ARHGEF26, KRT9, TRHDE, GPR87, TLR3, DPYD, SHOX2, COLEC10, FEZ1, SELE, CRACR2B, ARC, FAM162B, SCN5A, MFSD2A, SEMG2, ZP3, POU3F1, GFRA2, ADGRV1, CCN5, DDIT4, PLAC8L1, PYGM, SLC14A1, TMPRSS11A, LURAP1, WSCD2, PDE4A, FUT6, IL22RA1, KCNK3, CFTR, L1CAM, ADRA1A, GIPC2, PRR7, SGCA, SLC35D4, PKD1L2, RGS7BP, HSPB2, HOXD11, CRABP2, EPCIP, CCDC88A, CLIC3, FBXO40, GALNT6, RAB38, HCAR3, EDN3, MARCKSL1, FAM163A, SPATA6, RERG, SLC35F1, OLFML1, DMC1, DPP6, TBC1D3G, BDH2, SEMA3D, KRT4, ACTN2, SFRP5, RNF182, POU2AF3, GLI3, RTP1, PMEPA1, SIM1, HTR1B, PTTG1, CHST15, NHLH2, PRKCB, BEND5, HAS3, MAL, ESRP2, ALOX15, FAM111B, ANGPT1, SPINT3, TACR2, HOXB4, RAB3B, GHRHR, VILL, RPRM, ZNF185, GLDN, SKIDA1, TUBA4A, USH1G, METTL24, TMEM114, F2RL2, LRFN1, ELAVL2, ITGB1BP2, VTCN1, C12orf75, TRO, IL6ST, SLC1A6, UHMK1, CLEC3B, SERPINB3, RRAS, SPMAP2, NAALAD2, DENND2C, VSTM2L, TGM5, IL36RN, CDH18, SLC24A5, IGDCC4, FCER1A, CKMT2, RSPO3, EFEMP2, DUOXA1, MUC6, MGAT4C, ZP1, BNC1, MYH6, ROR2, SERPINB1, AOC3, ONECUT2, RNASE12, VWA7, MYOZ1, SLC26A3, KANK4, VAT1L, KSR1, POU5F1B, RNF175, VEPH1, ZFPM2, GABRB3, LFNG, CXCL13, WNT16, INKA2, LGALS7, DSCAML1, DRD1, DLX2, EBF2, TUBB3, ESPL1, HAGHL, CFC1B, SORCS2, C3orf70, SNX22, PLXNA4, MFAP5, DUSP19, TRERF1, RBFOX1, KRT13, B3GNT3, EDA2R, RGS9, NDNF, SPDEF, LGI3, P2RX5, TMIE, SACK1A, TGM4, PHYHD1, COL27A1, HMMR, PAK3, SYT9, ABCD2, EID3, TK1, PEG10, KCNE3, LPCAT2, DUS1L, PPM1L, HOXD10, RHOB, PLPP7, PBK, NEK2, TRIM36, DMBT1, MYO1G, SGCB, ITPR1, GATA5, RIMS3, TNIK, UNC5C, TENT5A, APOF, GABRP, BIK, APOE, TMTC4, SLC52A1, G0S2, CEP55, KIF18B, SLC5A7, MAOB, CLEC9A, AQP9, TBC1D1, PLEKHH2, TBX1, SOX7, OR13A1, CEP126, H2AC18, CDH19, NAGS, DYNC1I1, FGL1, TRIM29, CA14, JAZF1, PHF21B, RAB11FIP2, REC8, ADD3, ADIRF, CHD5, ADAM2, SP6, CATSPERB, CPNE6, DLGAP5, DAAM2, USP2, PRR16, BICD1, EVC2, KIAA1614, CCDC69, RAB26, PADI2, GLYATL1, KCNT2, FOXD4, SLC6A17, SOHLH2, PATE1, CLEC3A, DLL3, LRRC56, ATP13A4, SPOCK3, IRF7, TNFRSF18, GPR156, EMILIN3, DMRT2, PTGIS, FZD10, FBN2, ATCAY, HACD4, MUC4, TNNI3K, MEX3A, LGALS4, MSLN, NEFM, RAB9B, EVX2, FAM110C, KIT, TMEM108, RPL22L1, ACOT11, LGALS3, ITPKA, INMT, RGS13, LGALS7B, RHCG, SRL, H2BC26, ADRA1B, WNT7A, GALNTL6, MMP11, BEND4, SLC1A3, SSPN, CENPA, KCP, SPAG5, NOX1, TWIST2, TNNC1, GLOD5, KNDC1, MME, OPCML, TNNC2, ZNF711, PLA1A, KCNQ5, DAZ1, PRPH2, RNFT2, INAVA, EDDM3A, PSCA, KIF26B, COL17A1, LGR6, KRT20, MELK, PDE7B, EFHC2, ISM2, HPDL, NOL4, DNASE2B, ELF4, PRC1, DCHS2, CLDN2, KCNJ16, ZNF660, CBLN4, MYL2, GPD1, CCDC80, NECAB1, POMC, CA3, MYL1, PNMA2, CRISP1, PRAME, CCDC154, EFEMP1, PCYT1B, GABRA3, EYA4, GRIN2A, PTPRT, RBPMS2, ANXA2, SLN, SEMA6D, HSPB7, IER3, MICU3, SLC16A4, BCHE, CCDC68, PLCD3, KLF5, ADRA2A, AMACR, SOSTDC1, STOM, LUZP2, TMEM106A, LRRC4, TMEM178A, MPZL2, PLA2G4A, EVA1A, PCDHGA12, RSPH14, WFIKKN2, ZFP36L1, ADGRL3, ATP2B4, CACHD1, GFRA3, APOBEC2, NXPE4, LRRC26, SOX30, RIPOR2, SLCO1A2, ARL10, ATP1B2, H2AC17, ZIC5, TMEM200B, MMP9, WNT2B, SLC22A3, CNTN1, CATSPERQ, C19orf33, STK26, GSTM2, MYLK, LRCH2, OCA2, FOXE1, MNX1, SEMG1, UGT3A2, IL33R, MATN2, S100B, ACSL6, UGT8, SERTAD4, LRRTM3, TRPC3, MAMLD1, GAS1, MXRA7, KCNJ5, NYAP1, SLIT3, BRINP2, ADRA1D, SST, PAX1, CHST9, NRG1, SOX5, DPT, SDK1, SPART, TEDC2, C1QTNF1, BATF, MYH7, MUC2, PCDH9, RNF128, ADAMTS18, GRIA2, ARHGAP23, GPX2, TMEM139, CNR1, PDGFC, MTCL3, MLC1, SCRG1, SBSPON, HPN, IGF2BP2, ATP6V0A4, TBX5, B3GAT1, KRTAP5-1, PRIMA1, RHEX, RARG, GSTM4, HRH2, ANK2, RNF152, CLIC4, TBX4, ZNF114, ATP6V1G3, RIMS4, ASCL2, TMEM169, SLIT2, IL36R, ESPNL, TMPRSS4, USP44, INSM1, IQSEC3, CAMK2A, CPEB1, KRT23, OVCH2, RASL10B, LRRC2, MGARP, RAB34, CDK5R1, EDNRA, C2orf72, CDKL1, C11orf87, CYP2D7, MBOAT2, KIAA1210, SLC13A3, CABS1, H4C11, SH3GL3, PLP1, ANO4, CALN1, NOX4, F5, C4A, CD200, TRIP13, ITGBL1, NLGN1, DLX1, PON3, GSTM3, COCH, CLVS2, ILDR2, LY6D, PARM1, PCDHGB1, C7, DGKG, MBNL2, VAV3, ALDH1A2, AQP5, ASPM, AHR, CA4, COL19A1, SPINK1, TNFSF12-TNFSF13, SLCO1B3, SERPINA4, SNX31, PLA2G2D, GJB4, TDRD1, PIK3C2G, CLEC18B, HSPB8, GRHL3, HIF3A, ANXA1, PRTFDC1, COMP, TRIM2, PNMA8B, MEIS1, ZEB2, YJEFN3, SLC8A2, CCN6, SIK1, GDF5, PDPN, LMOD1, SGCG, POLQ, OAT, ARHGEF28, ERBB4, SPINK13, PGAP1, DPYSL3, KANK1, SP5, CES1, MPZ, FADS2, PCP4L1, CA12, SHISA9, COL13A1, ELMOD1, ZYG11A, ZNF454, TRPC1, SNAI2, NDP, CASKIN1, SLC22A10, ZMAT3, LHFPL1, STK33, PROK1, RAB40AL, TMEM45B, CGREF1, AVPI1, NTRK3, FABP7, RADX, CHST11, SPARCL1, CTSE, SH3PXD2B, CTF1, GALNT7, REEP1, HSPB3, TMEM40, PCDHGB7, NCAPG, SPMIP6, CEL, ACOX2, AJUBA, TENT5B, COL10A1, SLC4A4, ANKRD53, HMGCLL1, INPP1, ACACB, ROPN1, LIPC, CABP4, CCL11, ZNF560, PCDHA2, NKX2-2, WNT9B, MAMDC2, B4GALNT1, SCGB1A1, ZNF516, SORCS1, PYGL, PIEZO2, ZNF655, BMPER, SYT7, MAST4, PLSCR4, ASPA, NCCRP1, HEPACAM, MAP1B, RASGRF2, MMP10, SOX8, OR51E1, RASL11B, NFATC2, DDIT4L, PENK, STAC, ADGRB3, SRCIN1, ARK2C, GPRC6A, GJC1, LRIG1, IL17RE, ATP10B, ADM2, BMP2, ADCY5, GALNT9, PRSS21, MAK, UPK1A, CES5A, TRDN, ALDH3A1, CXCL17, RHBDL3, MIA2, RAC3, PDLIM5, CMTM5, THPO, SIX1, TIMP4, CECR2, GJB3, CD38, CORO2B, MUC21, MEIS2, ISL1, DPYS, LIX1, TCAP, KCTD8, PGR, MRO, SLMAP, SNCG, ADGRD2, PTPRZ1, BAIAP3, FOXB2, TTK, KCNH5, DMD, TERT, SFTPA2, DBNDD1, TULP1, BUB1, CSTA, ERCC6L, CHAD, HSD11B1, TSHZ2, CXCR1, CRISP3, CHP2, MDFIC, ZIC2, CHRFAM7A, RAB40A, AMOT, NOS1, MECOM, CDO1, ITM2A, KLK4, MBNL3, MSH5, CLCA4, B3GNT9, PGAP4, CYP4B1, FBP2, CRISP2, FBXO2, ANKRD35, HS3ST4, TAFA2, PPARGC1B, NKD1, FMN2, ACE, BHMT2, ACSS3, KRT6C, PHYHIP, ST8SIA1, AFF2, SYT8, RAB17, SDC1, SLC26A1, CHRNA5, INKA1, CCDC85A, RUMY4, ARHGEF25, HOXA7, DGLUCY, CD40, SLC7A4, GRPR, VSNL1, CLDN8, TRIM61, KLK14, CYP2J2, FCGBP, RGS10, SAXO5, SLC34A2, KCNH8, NYNRIN, CPA1, GPX3, CTU1, KITLG, SPINK2, PLP2, NSG1, GDF10, GPR85, ANXA13, C14orf39, GJA3, FOXD1, MAEL, CACNB4, PCDHB8, ATAD3C, DIO1, PDGFD, TCEAL7, SHCBP1, PRSS12, MCF2, COL21A1, SKA3, SLC38A5, SCNN1B, DNAAF9, CYP11A1, XKR5, TMEM184A, NRAP, CHST6, RHOF, RNF157, PDE6B, KCTD14
